Gene lists read by software from the paper's tables and supplementary files (Rummagene). Names were converted to human gene symbols, whatever the organism studied; row order is not kept.

Genes (7): CREBBP, NOTCH1, NOTCH2, TP73, PDE4DIP, RB1, TP53
Column: 41586_2024_7177_MOESM4_ESM.xlsx-Supplementary_Table_7-Unnamed_1

Genes (8): TP73, LHFPL6, RB1, PRDM16, CREBBP, WRAP73, NOTCH2, PDE4DIP
Column: 41586_2024_7177_MOESM4_ESM.xlsx-Supplementary_Table_7-Unnamed_6

Genes (14): PDE4DIP, SPATA21, KIT, SNX9, RB1, DLEU7, GPC6, ADCY9, TP53, GSG1L, TP73, NOTCH1, PGD, LPAR3
Column: 41586_2024_7177_MOESM4_ESM.xlsx-Supplementary_Table_7-Unnamed_7

Genes (27): KRAS, EP300, PTPRD, APC, NOTCH1, FPR1, COL22A1, TSC2, KMT2D, NF1, ATRX, TP53, NOTCH2, EPHB1, ARID1A, EGFR, CNTNAP2, PTEN, NOTCH4, CREBBP, NOTCH3, TP73, FAT1, RGS7, RB1, PIK3CA, CRACD
Column: 41586_2024_7177_MOESM4_ESM.xlsx-Supplementary_Table_8-Supplementary_Table_8_Significantly_Mutated_Genes

Paper: PMC10972747
